Paper: PMC6941729
Gene lists read by software from the paper's tables and supplementary files (Rummagene). Names were converted to human gene symbols, whatever the organism studied; row order is not kept.

Column: pnfs-24-442.nxml--Gene
Caption: and HiPi PCR PreMix (Elpis Biotech). The list of primer sequences is shown in **Table 1**  Nucleotide sequences of primers using in reverse transcription-polymerase chain reaction (RT-PCR) experimentsCatalaseSODGPxCOL1A1COL3A1COL4A1COL7A1MMP-1MMP-2MMP-9MMP-13IL-1βIL-6IL-8GAPDH
Genes (10): MMP13, IL6, COL3A1, MMP2, COL7A1, MMP9, COL4A1, SOD1, COL1A1, GAPDH
